Paper: PMC13524514 (part 1 of 2)
Source: Rummagene, which extracts columns of genes from supplementary tables. Genes are given as human symbols even where the study used another organism, and not in the table's order.

Column: mmc1.xlsx-V5-selenos_1-133_Vs_empty_vecto-Unnamed_1; mmc4.xlsx-Protein_Results-Unnamed_1
Genes (2492): AAAS AAR2 AARS2 AASS ABCA3 ABCB6 ABCB7 ABCC1 ABCC4 ABCD3 ABCE1 ABCF1 ABCF3 ABHD12 ABI1 ABI2 ABL2 ACACA ACAD9 ACADM ACADSB ACADVL ACAT1 ACBD3 ACBD5 ACLY ACOT8 ACOT9 ACP1 ACSL1 ACSL3 ACTG1 ACTL6A ACTN4 ADAR ADPGK ADRM1 AFF4 AFG3L2 AGAP3 AGBL1 AGK AGO1 AGO2 AGO3 AGPAT1 AGPAT2 AGPAT3 AGPAT4 AGPAT5 AGPS AGTPBP1 AHCTF1 AHCY AHNAK AIFM1 AIMP1 AIMP2 AIP AKAP1 AKAP13 AKAP17A ALDH18A1 ALDH1L2 ALDH2 ALDH3A2 ALDH4A1 ALDH7A1 ALDOA ALG1 ALG3 ALG5 ALG6 ALG8 ALKBH4 ALYREF AMFR AMMECR1 AMPD2 AMZ2 ANAPC1 ANAPC10 ANAPC11 ANAPC2 ANAPC4 ANAPC5 ANAPC7 ANKHD1 ANKLE2 ANKRD13A ANKRD17 ANKRD28 ANKRD52 ANLN ANO8 ANXA11 ANXA2 AP1B1 AP1G1 AP1M1 AP2A1 AP2B1 AP2M1 AP3D1 AP3S1 APH1A APMAP APOL2 ARAP3 ARC ARCN1 ARF4 ARF5 ARFGEF1 ARFGEF2 ARFGEF3 ARGLU1 ARHGAP21 ARHGAP33 ARHGEF17 ARHGEF2 ARHGEF28 ARID1A ARID1B ARL1 ARL5B ARL6IP1 ARL6IP4 ARL6IP5 ARL6IP6 ARL8B ARMC1 ARMC6 ARMC9 ARPC3 ARVCF ASCC1 ASCC2 ASCC3 ASNS ASPH ASPHD2 ASPSCR1 ATAD1 ATAD3A ATAD3B ATAT1 ATG2A ATG9A ATM ATP13A1 ATP1A1 ATP1B1 ATP1B3 ATP2A1 ATP2A2 ATP2B1 ATP2C1 ATP5F1A ATP5F1B ATP5F1C ATP5F1D ATP5ME ATP5MF ATP5MG ATP5MJ ATP5MK ATP5PB ATP5PD ATP5PF ATP5PO ATP6AP1 ATP6V1A ATP6V1H ATR ATXN10 ATXN2 ATXN2L AUP1 AURKA AURKB AUTS2 B3GALT6 B3GAT3 B4GALT7 B4GAT1 BAG2 BAG4 BAG5 BAG6 BAIAP2L1 BCAP31 BCKDHA BCKDHB BCKDK BCL7A BCLAF1 BCOR BET1L BICRAL BMS1 BNIP1 BOLA2 BRAF BRAT1 BRD2 BRD3 BRD8 BRD9 BRI3BP BRIX1 BRK1 BSG BTAF1 BTG3 BUB1 BUB3 BUD31 BYSL BZW1 BZW2 C12orf57 C17orf75 C19orf25 C1GALT1 C1GALT1C1 C1QBP C1orf35 C5orf15 C6orf132 C6orf47 C8orf33 CAD CALML3 CALML5 CALU CAMK2B CAMK2D CAMSAP3 CAND1 CAND2 CANX CAPN1 CAPN2 CAPNS1 CAPZA1 CAPZA2 CAPZB CARM1 CARMIL1 CARS1 CASK CASKIN2 CAT CBR1 CBS CBX5 CBY1 CCAR2 CCDC124 CCDC127 CCDC137 CCDC47 CCDC50 CCDC51 CCDC59 CCDC8 CCDC86 CCNT1 CCNT2 CCSER2 CCT2 CCT3 CCT4 CCT5 CCT6A CCT7 CCT8 CDAN1 CDC16 CDC23 CDC42 CDC42BPA CDC42EP1 CDC45 CDC5L CDC73 CDH2 CDIPT CDK1 CDK11B CDK12 CDK17 CDK2 CDK5 CDK5RAP3 CDK9 CDKAL1 CDKN2A CDKN2AIP CDS1 CDS2 CECR2 CELSR2 CENPB CEP170 CEP85 CEPT1 CERS1 CERS2 CERS5 CERS6 CETN3 CFAP99 CFL1 CGGBP1 CHAF1B CHAMP1 CHCHD3 CHCHD4 CHCHD6 CHD1L CHD4 CHEK1 CHERP CHLSN CHP1 CHPT1 CHST14 CIAO1 CIAO2B CIAPIN1 CIBAR1 CIC CIP2A CISD1 CISD2 CKAP2 CKAP4 CKAP5 CLASP1 CLASP2 CLCN3 CLCN5 CLN6 CLPTM1 CLPTM1L CLPX CLTA CLTB CLTC CLTCL1 CNBP CNEP1R1 CNN2 CNN3 CNNM2 CNNM3 CNOT1 CNOT10 CNOT11 CNOT12 CNOT2 CNOT3 CNOT6 CNOT7 CNOT9 CNP CNTNAP1 COA3 COASY COG1 COG2 COG3 COG4 COG5 COG6 COG7 COG8 COMT COMTD1 COPA COPB1 COPB2 COPE COPG1 COPG2 COPZ1 COQ5 COQ8A COQ8B COX14 COX15 COX20 COX4I1 COX5A COX5B COX6B1 COX6C COX7A2 COXFA4 CPSF1 CPSF2 CPSF3 CPSF6 CPSF7 CPVL CRELD1 CRIPT CRKL CRTC1 CRTC3 CRYZ CSE1L CSK CSNK1A1 CSNK1E CSNK1G3 CSNK2A1 CSNK2A2 CSNK2B CSRP2 CSTB CSTF1 CSTF2 CTH CTNNA1 CTNNB1 CTNND1 CTPS1 CTR9 CTSB CTSD CTTN CUL1 CUL2 CUL4B CUL5 CUL7 CWC22 CWC25 CWF19L2 CYB5A CYB5B CYB5R3 CYC1 CYCS CYFIP1 CYFIP2 CYP51A1 DAB2IP DAD1 DAP3 DARS1 DARS2 DAZAP1 DCAF7 DCAF8 DCAKD DCD DCLK1 DCLK2 DCTN1 DCTPP1 DCUN1D5 DDB1 DDOST DDRGK1 DDX1 DDX17 DDX18 DDX19A DDX20 DDX21 DDX23 DDX39A DDX3X DDX41 DDX42 DDX46 DDX47 DDX49 DDX5 DDX50 DDX52 DDX54 DDX56 DDX59 DDX6 DECR2 DEK DERL1 DERL2 DERPC DGAT1 DHCR24 DHCR7 DHPS DHRS13 DHRS7B DHX15 DHX16 DHX30 DHX33 DHX35 DHX40 DHX57 DHX9 DIAPH3 DIDO1 DIMT1 DIP2B DIPK2A DIS3L DKC1 DLAT DLD DLST DMAP1 DMXL1 DMXL2 DNAAF5 DNAH2 DNAJA1 DNAJA2 DNAJA3 DNAJB11 DNAJB12 DNAJB6 DNAJC1 DNAJC10 DNAJC11 DNAJC13 DNAJC19 DNAJC7 DNAJC9 DNMT1 DNPEP DOCK1 DOCK4 DOCK5 DOCK7 DOLK DOP1A DOP1B DPCD DPF2 DPH1 DPH2 DPM1 DPM3 DPY19L1 DPY19L3 DPY30 DPYSL2 DPYSL3 DPYSL5 DRG1 DROSHA DSC1 DSG1 DSG2 DSP DSTN DTNA DTWD2 DUSP9 DUT DYM DYNC1H1 DYNC1I2 DYNC1LI2 DYNC2H1 DYNC2I1 DYNC2I2 DYNC2LI1 DYNLL1 DYRK1A EARS2 EBNA1BP2 EBP ECPAS EDC3 EDC4 EDRF1 EEF1A1 EEF1E1 EEF1G EEF2 EFR3B EFTUD2 EGLN1 EI24 EIF1AX EIF2B1 EIF2B2 EIF2B3 EIF2B4 EIF2B5 EIF2S1 EIF2S2 EIF3A EIF3B EIF3D EIF3E EIF3F EIF3I EIF3K EIF3L EIF3M EIF4A1 EIF4E EIF4E2 EIF4EBP1 EIF4ENIF1 EIF4G1 EIF4G2 EIF4G3 EIF5B ELAVL1 ELMO2 ELOA ELOB ELOC ELOVL1 ELOVL5 ELP1 ELP2 ELP3 EMC1 EMC2 EMC3 EMC4 EMC6 EMC7 EMC8 EMD EMG1 ENDOD1 ENY2 EP300 EP400 EPB41L5 EPC1 EPRS1 ERAL1 ERAP1 ERAP2 ERCC2 ERG28 ERGIC1 ERGIC3 ERLEC1 ERLIN2 ERMP1 ESCO1 ESF1 ESRP2 ESYT1 ESYT2 ETFA EWSR1 EXOC1 EXOC2 EXOC3 EXOC4 EXOC5 EXOC6 EXOC6B EXOC7 EXOC8 EXOG EXOSC4 EXOSC6 EXOSC7 EXOSC9 FAABTP FAF2 FAM117A FAM120B FAM133B FAM162A FAM241B FAM32A FAM3C FAM8A1 FAN1 FANCD2 FANCG FANCI FAR1 FARSA FARSB FASN FASTKD4 FASTKD5 FAU FBL FBN2 FBRS FBXO21 FBXO22 FBXO3 FBXO31 FBXO5 FCF1 FDFT1 FECH FEM1B FEN1 FHIP2B FHL1 FHOD1 FIBP FIG4 FIP1L1 FIRRM FIS1 FKBP11 FKBP8 FLAD1 FLNA FLOT1 FLOT2 FLVCR1 FLYWCH2 FN3KRP FOCAD FOXD2 FOXRED1 FRA10AC1 FRG1 FRYL FSAF1 FUBP1 FUBP3 FUS FUT8 FXR1 FXR2 G3BP1 G3BP2 GADD45GIP1 GAK GALC GALK1 GALNT1 GALNT2 GALNT7 GANAB GAPDH GAPVD1 GARRE1 GART GATA6 GATD3 GBF1 GCAT GCDH GCLM GCN1 GEMIN4 GEMIN5 GET1 GFPT1 GGCX GHDC GHITM GIGYF1 GIGYF2 GK GLG1 GLMN GLOD4 GLS GLUD1 GLYR1 GMPS GNAS GNB1 GNB1L GNB2 GNL3 GNL3L GNPAT GOLIM4 GOLM1 GOLT1B GOSR1 GOSR2 GPAA1 GPAT3 GPAT4 GPATCH1 GPATCH4 GPATCH8 GPBP1L1 GPC3 GPD2 GPN1 GPRC5A GPX4 GRAMD1A GREB1L GRWD1 GSE1 GSK3A GSK3B GSPT1 GSR GSTK1 GTF2F1 GTF2F2 GTF2I GTF3C5 GTPBP1 GTPBP4 GTSE1 GXYLT1 H1-0 H1-10 H1-2 H1-4 H1-5 H3-3A H4C1 HACD3 HACL2 HADHA HADHB HAGH HAT1 HAX1 HBB HCFC1 HDAC1 HDAC2 HDAC5 HDAC6 HDGFL2 HEATR1 HEATR3 HEATR5B HEATR6 HECA HELLS HELZ HFE HINT1 HIVEP3 HK1 HK2 HLA-A HLA-B HLA-C HLA-F HLTF HM13 HMG20A HMG20B HMGA1 HMGB1 HMGB2 HMGCL HMMR HMOX2 HNRNPA0 HNRNPA1 HNRNPA2B1 HNRNPA3 HNRNPAB HNRNPC HNRNPD HNRNPDL HNRNPF HNRNPH1 HNRNPK HNRNPL HNRNPM HNRNPR HNRNPU HNRNPUL1 HNRNPUL2 HOOK1 HOXA9 HOXB6 HPRT1 HS2ST1 HSD17B10 HSD17B11 HSD17B12 HSD17B4 HSDL2 HSP90AA1 HSP90AB1 HSP90B1 HSPA2 HSPA4 HSPA4L HSPA5 HSPA6 HSPA8 HSPA9 HSPB1 HSPBP1 HSPD1 HSPH1 HTATSF1 HUWE1 IARS1 IARS2 IBA57 IDH3A IDH3B IER3IP1 IFRD2 IFT27 IFT74 IGF2BP1 IGF2BP2 IGF2BP3 IK ILF2 ILF3 ILKAP IMMT INF2 ING3 INPP4A INPP5K INPPL1 INTS1 INTS11 INTS2 INTS3 INTS4 INTS5 INTS7 INTS8 IP6K1 IPO11 IPO13 IPO4 IPO5 IPO7 IPO8 IPO9 IQCB1 IQGAP1 IQGAP3 IQSEC1 IRAK1 IRS2 IRS4 ISL2 ISOC1 ISOC2 ISYNA1 ITPR1 ITPR2 ITPR3 ITPRIP IVD JAK1 JMJD1C JPH1 JPT2 JUP KANK1 KARS1 KATNB1 KBTBD11 KCTD17 KCTD3 KCTD5 KCTD6 KDELR1 KDELR2 KDM1A KDSR KHDRBS1 KHSRP KIAA1671 KIAA2013 KIF11 KIF14 KIF1A KIF22 KIF2A KIF2C KIF5B KIFC1 KLHDC4 KMT2E KNOP1 KNTC1 KPNA2 KPNA3 KPNA6 KPNB1 KPRP KRR1 KRT1 KRT10 KRT13 KRT14 KRT19 KRT2 KRT4 KRT5 KRT6B KRT6C KRT74 KRT77 KRT78 KRT8 KRT80 KRT83 KRT9 KSR1 L2HGDH LANCL1 LANCL2 LARP1 LARP4B LARP7 LARS1 LAS1L LBR LCLAT1 LDB1 LDHA LDHB LEMD2 LEMD3 LETM1 LETMD1 LGALS3BP LIN7C LLGL1 LMAN2 LMBR1 LMF2 LMNA LMNB1 LMO4 LNPK LONP1 LPCAT1 LPCAT2 LPCAT3 LPCAT4 LPGAT1 LRBA LRCH1 LRCH2 LRCH3 LRCH4 LRPAP1 LRPPRC LRRC1 LRRC10B LRRC40 LRRC41 LRRC47 LRRC59 LSG1 LSM12 LSM14A LSM4 LTK LTN1 LTV1 LUC7L LUC7L2 LUC7L3 LYAR LYPLA2 LYPLAL1 LZTS2 LZTS3 MAD2L1 MAGED2 MAGT1 MAIP1 MALT1 MAN1A2 MAN1B1 MAN2A1 MAP1B MAP2K3 MAP3K7 MAP4 MAP4K4 MAP7 MAP7D3 MAPK1 MAPK3 MARCHF5 MARCKS MARS1 MASTL MATR3 MAU2 MAVS MAZ MBLAC2 MBNL1 MBNL3 MBOAT7 MBTD1 MBTPS2 MCCC2 MCM2 MCM3 MCM4 MCM5 MCM6 MCM7 MCMBP MCRIP1 MCRIP2 MCU MDFIC MDK MDN1 MEAF6 MED23 MED24 MEPCE MEST METTL15 METTL17 METTL26 METTL2B MFAP1 MFN2 MGAT2 MGMT MGST3 MIA2 MIA3 MICOS10 MICOS13 MIF MIGA1 MIOS MKI67 MLEC MLLT1 MLLT11 MLLT3 MLST8 MMGT1 MMS19 MMS22L MOAP1 MOB4 MOCS3 MOGS MON2 MORC4 MORF4L1 MOV10 MOXD1 MPC2 MPDU1 MPG MRC2 MRGBP MRPL10 MRPL14 MRPL16 MRPL17 MRPL18 MRPL19 MRPL24 MRPL32 MRPL37 MRPL38 MRPL39 MRPL4 MRPL40 MRPL41 MRPL45 MRPL46 MRPL47 MRPL58 MRPL9 MRPS11 MRPS12 MRPS17 MRPS18B MRPS22 MRPS23 MRPS26 MRPS27 MRPS28 MRPS30 MRPS31 MRPS34 MRPS6 MRPS7 MRS2 MRTO4 MSH2 MSH6 MSI2 MSMO1 MT-CO1 MT-CO2 MT-ND1 MT-ND4 MT-ND5 MTARC2 MTCH1 MTCH2 MTDH MTFP1 MTFR1 MTFR1L MTFR2 MTHFD1 MTHFD1L MTMR1 MTOR MTPAP MTRFR MTX1 MTX2 MTX3 MUL1 MYBBP1A MYD88 MYH9 MYL6 MZT2B NAA10 NACA NACC1 NADK NAP1L1 NAP1L4 NAPA NASP NAT10 NAT14 NAV3 NBAS NBEAL2 NCAPD2 NCAPD3 NCAPG NCAPG2 NCAPH NCAPH2 NCBP1 NCDN NCKAP1 NCKIPSD NCLN NCOA1 NCOA2 NCOR2 NCSTN NDC1 NDE1 NDFIP1 NDUFA10 NDUFA12 NDUFA13 NDUFA2 NDUFA5 NDUFA6 NDUFA7 NDUFA8 NDUFA9 NDUFAF1 NDUFAF3 NDUFAF4 NDUFAF6 NDUFB1 NDUFB10 NDUFB11 NDUFB3 NDUFB4 NDUFB6 NDUFB7 NDUFB8 NDUFB9 NDUFC2 NDUFS1 NDUFS2 NDUFS3 NDUFS4 NDUFS5 NDUFS6 NDUFS7 NDUFS8 NDUFV1 NDUFV2 NECAB2 NEDD1 NELFB NELFCD NELFE NEMP1 NF1 NFXL1 NIFK NIPBL NIPSNAP1 NIPSNAP2 NKAP NKAPD1 NLRX1 NMD3 NME1 NME2 NME3 NME4 NNT NOB1 NOC2L NOC3L NOC4L NOL12 NOL6 NOLC1 NOMO1 NONO NOP14 NOP16 NOP2 NOP56 NOP58 NOP9 NOSIP NOTCH2 NPEPPS NPM1 NPM3 NR2F2 NRAS NRM NRP1 NSDHL NSF NSRP1 NSUN5 NT5DC2 NTHL1 NTPCR NUBP1 NUBP2 NUCKS1 NUCLEOLIN NUDC NUDCD1 NUDT16L1 NUDT21 NUFIP2 NUP107 NUP133 NUP153 NUP155 NUP160 NUP188 NUP205 NUP210 NUP214 NUP35 NUP37 NUP43 NUP54 NUP62 NUP85 NUP88 NUP93 NUP98 NXF1 NYNRIN OAT OCIAD1 OCIAD2 ODR4 OGFOD3 OGFR OGT OMA1 OPA1 ORC3 ORC5 OSBPL8 OSGEP OSTC OTULINL OXA1L P3H1 P4HB PABPC1 PABPC4 PAF1 PAICS PAK1IP1 PAK4 PALLD PALS2 PAN2 PAN3 PANK4 PARK7 PARL PARP1 PARP16 PARS2 PATL1 PAX9 PAXBP1 PAXX PBXIP1 PCBP1 PCBP2 PCCB PCDH9 PCGF3 PCGF5 PCID2 PCMT1 PCNA PCNT PCYT1A PDAP1 PDCD10 PDCD11 PDCD2L PDCD6 PDE3B PDF PDHA1 PDHB PDIA3 PDIA5 PDIA6 PDLIM5 PDS5A PDSS1 PDXDC1 PDZD11 PEF1 PEG10 PELO PES1 PEX1 PEX19 PEX26 PEX3 PEX6 PFAS PFKL PFKM PFKP PFN2 PGAM5 PGM3 PGRMC1 PGRMC2 PHB1 PHB2 PHF3 PHF5A PHF6 PHGDH PHKA1 PHKB PI4KA PI4KB PIDD1 PIGH PIGK PIGO PIGQ PIGR PIGS PIGT PIGU PIGW PIK3R4 PIKFYVE PINX1 PIP4P1 PITHD1 PKM PKMYT1 PKN3 PKP2 PKP4 PLA2G12A PLAA PLCD3 PLD3 PLD6 PLEKHA1 PLEKHA2 PLEKHA7 PLIN3 PLK1 PLPBP PLPP6 PLS3 PLXNB2 PM20D2 PML PMPCB PNISR PNMA1 PNMA2 PNN PNO1 PNPLA2 POLD1 POLD2 POLDIP2 POLDIP3 POLE POLR1C POLR1D POLR1F POLR2B POLR2E POLR2H POM121C POMGNT1 POMGNT2 PON2 POP1 POR PPFIA1 PPFIBP1 PPIA PPIB PPIC PPIG PPIL2 PPIL4 PPM1L PPME1 PPOX PPP1CA PPP1CC PPP1R10 PPP1R35 PPP2CA PPP2R1A PPP2R1B PPP2R2A PPP2R5A PPP2R5C PPP2R5D PPP4R1 PPP4R3B PPP6C PPP6R1 PPP6R2 PPP6R3 PRC1 PRDX1 PRDX2 PRDX3 PRDX4 PRDX6 PREB PRKAA1 PRKAA2 PRKAG1 PRKCSH PRKDC PRMT1 PRMT2IP PRMT3 PRMT5 PRORP PRPF19 PRPF38A PRPF38B PRPF40A PRPF6 PRPF8 PRRC2A PRRC2B PRRC2C PRSS2 PSAP PSEN1 PSIP1 PSMA1 PSMA4 PSMA5 PSMB2 PSMC1 PSMC2 PSMC3 PSMC4 PSMC5 PSMC6 PSMD1 PSMD11 PSMD13 PSMD14 PSMD2 PSMD3 PSMD6 PSMD8 PSMD9 PSME3 PSMF1 PSPC1 PTBP1 PTCD1 PTCD3 PTDSS1 PTDSS2 PTGES2 PTGES3 PTPMT1 PTPN1 PTPN11 PTPN13 PTPN9 PTPRD PTPRF PTPRK PTPRU PTRH2 PUF60 PUM1 PXMP2 PYCR1 PYCR2 PYM1 QARS1 QPCT QPCTL QSOX2 R3HDM1 RAB10 RAB11B RAB12 RAB14 RAB18 RAB1A RAB21 RAB2A RAB3GAP1 RAB3GAP2 RAB4A RAB5A RAB5C RAB5IF RAB6A RAB6B RAB7A RAB8B RAB9A RABL3 RABL6 RAC1 RAC3 RACK1 RAD54B RADIL RAE1 RAF1 RAI1 RALA RAN RANBP1 RANBP2 RANBP6 RANGAP1 RAP1B RAP2B RARS1 RARS2 RAVER1 RAVER2 RB1 RBBP4 RBBP6 RBBP7 RBFA RBM14 RBM17 RBM22 RBM25 RBM26 RBM27 RBM28 RBM33 RBM39 RBM4 RBM42 RBMX RBMX2 RBPMS2 RCBTB1 RCC1 RCC2 RCL1 RCN1 RCN2 RCOR1 RCOR3 RDH10 REEP2 REEP4 REEP5 RELCH RER1 RETREG3 RFC2 RFC3 RFC4 RFC5 RFT1 RGP1 RHBDD1 RHOA RHOG RHOT1 RHOT2 RIC1 RIC8A RIF1 RIMOC1 RING1 RINT1 RIOK1 RIOK2 RMDN3 RMND1 RNF126 RNF170 RNF2 RNF213 RNF214 RNF25 RNF5 RNGTT RNH1 RNMT RNPS1 RO60 ROGDI RP9 RPAP1 RPF2 RPL10 RPL10A RPL11 RPL12 RPL13 RPL13A RPL14 RPL15 RPL17 RPL18 RPL18A RPL19 RPL21 RPL22 RPL22L1 RPL23 RPL23A RPL24 RPL26 RPL27 RPL27A RPL28 RPL29 RPL3 RPL30 RPL31 RPL32 RPL34 RPL35 RPL35A RPL36 RPL36A RPL36AL RPL37A RPL38 RPL4 RPL5 RPL6 RPL7 RPL7A RPL7L1 RPL8 RPL9 RPLP0 RPLP1 RPLP2 RPN1 RPN2 RPP30 RPS10 RPS11 RPS12 RPS13 RPS14 RPS15 RPS15A RPS16 RPS17 RPS18 RPS19 RPS19BP1 RPS2 RPS20 RPS21 RPS23 RPS24 RPS25 RPS26 RPS27 RPS27A RPS27L RPS28 RPS29 RPS3 RPS3A RPS4X RPS5 RPS6 RPS7 RPS8 RPS9 RPSA RPTOR RPUSD3 RRAS2 RRM1 RRP1 RRP12 RRP1B RRP36 RSBN1 RSL1D1 RSRC1 RSRC2 RTCA RTCB RTF1 RTF2 RTKN RTL8C RTN3 RTN4 RTRAF RTTN RUFY3 RUSF1 RUVBL1 RUVBL2 RXRB SAAL1 SACK1B SACK1D SACM1L SACS SAMD4A SAMD4B SAMHD1 SAMM50 SAPCD2 SAR1B SARNP SARS2 SART1 SART3 SBF1 SCAF4 SCAMP3 SCAP SCCPDH SCD5 SCFD1 SCFD2 SCML1 SCO1 SCO2 SCRIB SCYL1 SDAD1 SDE2 SDF4 SDHA SDHB SEC11A SEC13 SEC16A SEC22A SEC22B SEC23A SEC23B SEC23IP SEC24A SEC24B SEC24C SEC31A SEC61A1 SEC61A2 SEC61B SEC61G SEC62 SEC63 SEH1L SEL1L SELENOT SENP2 SERBP1 SERINC1 SERPINH1 SESN2 SESTD1 SET SETDB1 SETX SF1 SF3A1 SF3A3 SF3B1 SF3B2 SF3B3 SF3B4 SF3B5 SF3B6 SFPQ SFSWAP SFXN1 SFXN2 SFXN4 SGPL1 SH3GLB1 SH3PXD2A SH3PXD2B SHB SHC1 SHKBP1 SHLD2 SHMT2 SIK3 SIPA1L3 SIRT5 SKIC2 SKIC3 SKIC8 SKP1 SLC12A2 SLC16A1 SLC16A10 SLC18B1 SLC19A1 SLC19A2 SLC1A3 SLC1A5 SLC25A1 SLC25A10 SLC25A11 SLC25A12 SLC25A13 SLC25A17 SLC25A19 SLC25A21 SLC25A22 SLC25A24 SLC25A3 SLC25A4 SLC25A5 SLC25A6 SLC27A2 SLC27A3 SLC27A4 SLC29A1 SLC29A2 SLC2A1 SLC30A5 SLC30A6 SLC30A7 SLC30A9 SLC35A1 SLC35A4 SLC35B2 SLC35F2 SLC35F6 SLC37A4 SLC38A1 SLC38A10 SLC38A2 SLC39A1 SLC39A11 SLC39A14 SLC39A7 SLC3A2 SLC4A7 SLC5A3 SLC61A1 SLC7A1 SLC7A5 SLC7A6 SLFN11 SLIRP SLIT2 SMAP1 SMARCA1 SMARCA2 SMARCA4 SMARCA5 SMARCB1 SMARCC1 SMARCC2 SMARCD1 SMARCD2 SMARCD3 SMARCE1 SMC1A SMC2 SMC4 SMCHD1 SMG1 SMG8 SMG9 SMPD4 SMU1 SNAP23 SND1 SNRNP200 SNRNP27 SNRNP40 SNRNP70 SNRPA1 SNRPB2 SNRPC SNRPD1 SNRPD2 SNRPD3 SNRPE SNRPF SNTB2 SNU13 SNW1 SNX1 SNX25 SNX27 SNX4 SNX5 SOAT1 SON SORT1 SPAG5 SPART SPCS1 SPCS2 SPCS3 SPINT2 SPNS1 SPTLC1 SPTLC2 SREK1 SREK1IP1 SRP14 SRP68 SRP9 SRPK1 SRPRA SRPRB SRR SRRM1 SRRM2 SRSF1 SRSF10 SRSF11 SRSF2 SRSF3 SRSF6 SRSF7 SSB SSBP1 SSBP2 SSBP3 SSBP4 SSR1 SSR4 SSRP1 STAG2 STARD3NL STAT1 STAT3 STAU1 STEAP3 STIM1 STIP1 STK11IP STK26 STK39 STOML2 STRN3 STT3A STT3B STUB1 STX10 STX12 STX16 STX17 STX18 STX5 STX6 STX7 STX8 STXBP3 SUB1 SUCLA2 SUCLG1 SUCLG2 SUGT1 SUMO1 SUN1 SUN2 SUPT5H SURF4 SURF6 SV2A SYMPK SYNCRIP SYNE2 SYNGR1 SYNGR2 SYNJ2BP TAB1 TAB2 TACC1 TAF2 TAF6 TAF8 TAF9B TAGLN2 TANC1 TANC2 TANGO6 TAP1 TAP2 TAPBP TARBP1 TARDBP TARS1 TARS2 TBC1D10B TBC1D15 TBC1D5 TBC1D9B TBCB TBCD TBL1XR1 TBL2 TBL3 TBX1 TCAF1 TCEAL4 TCERG1 TCF20 TCOF1 TCP1 TDRD7 TDRKH TECR TELO2 TEX2 TFAM TFB2M TFIP11 THADA THEM6 THOC2 THOC3 THOC6 THRAP3 TIMELESS TIMM13 TIMM17B TIMM21 TIMM23 TIMM44 TIMM50 TIMMDC1 TJP1 TK1 TLCD4 TLE1 TLE2 TLE3 TLE4 TLE5 TM9SF1 TM9SF2 TM9SF3 TM9SF4 TMA16 TMCO1 TMED1 TMED10 TMED2 TMED4 TMED7 TMED9 TMEM109 TMEM11 TMEM126A TMEM147 TMEM161A TMEM161B TMEM164 TMEM165 TMEM167A TMEM167B TMEM186 TMEM192 TMEM201 TMEM205 TMEM209 TMEM214 TMEM245 TMEM256 TMEM263 TMEM33 TMEM35B TMEM38B TMEM41A TMEM41B TMEM43 TMEM70 TMEM9 TMEM9B TMLHE TMPO TMT1A TMTC3 TMUB1 TMX1 TMX3 TNIP1 TNPO1 TNPO2 TNPO3 TNRC6B TNRC6C TNS3 TOE1 TOMM20 TOMM22 TOMM40 TOMM5 TOMM7 TOMM70 TONSL TOP1 TOR1AIP1 TOR1AIP2 TPP1 TPR TPX2 TRA2A TRA2B TRABD TRAFD1 TRAM1 TRAP1 TRAPPC2L TRAPPC3 TRIM13 TRIM14 TRIM24 TRIM25 TRIM28 TRIM33 TRIM4 TRIM47 TRIM59 TRIM65 TRIM9 TRIP13 TRIP6 TRMT112 TRMT2A TRRAP TRUB2 TSC2 TSEN15 TSEN34 TSG101 TSLIG3A TSLIG3B TSPO TSR1 TTC12 TTC19 TTC27 TTC28 TTF2 TTI1 TTK TUBA1B TUBA1C TUBAL3 TUBB TUBB2A TUBB4A TUBB4B TUBB6 TUBG1 TUBGCP2 TUBGCP3 TUBGCP4 TUBGCP6 TUFM TULP3 TUT4 TXN TXNDC12 TXNDC5 TXNL1 TYSND1 U2AF1 U2AF2 U2SURP UBA1 UBA2 UBAC2 UBAP2 UBAP2L UBE2G2 UBE2I UBE2L3 UBE2L6 UBE2M UBE3C UBE4A UBIAD1 UBR3 UBR4 UBR5 UBTF UBXN1 UBXN4 UCHL5 UCK2 UFL1 UFSP2 UGGT1 UGGT2 UMPS UNC13B UNC45A UNK UPF1 UPF3B UQCC3 UQCC4 UQCR10 UQCRC1 UQCRC2 UQCRH USP10 USP16 USP19 USP24 USP30 USP34 USP36 USP39 USP5 USP7 USP9X UTP14A UTP20 UTRN VAC14 VAMP2 VANGL1 VAPA VAPB VARS1 VARS2 VCP VDAC1 VDAC2 VDAC3 VIM VKORC1 VKORC1L1 VPS16 VPS18 VPS26A VPS26C VPS33A VPS35 VPS35L VPS41 VPS45 VPS4A VPS50 VPS51 VPS52 VPS53 VPS72 VPS8 VRK3 VWA8 WBP11 WDR26 WDR3 WDR33 WDR36 WDR45 WDR7 WDR77 WDR83 WFS1 WLS WRN WRNIP1 WTAP XPO1 XPO4 XPO5 XPO6 XPO7 XPOT XRCC5 XRCC6 XRN1 XRN2 YARS1 YBEY YBX1 YBX3 YEATS4 YES1 YIF1A YIF1B YIPF3 YIPF4 YIPF5 YIPF6 YME1L1 YRDC YTHDC2 YTHDF2 YWHAB YWHAE YWHAG YWHAH YWHAQ YWHAZ ZBED3 ZC3H14 ZC3H15 ZC3H18 ZC3H4 ZC3H7B ZC3HAV1 ZCCHC17 ZDHHC13 ZDHHC6 ZER1 ZFP36 ZFYVE26 ZMAT2 ZMPSTE24 ZNF106 ZNF207 ZNF385A ZNF503 ZNF512 ZNF593 ZNF598 ZNF609 ZNF703 ZRANB2 ZSWIM8 ZW10 ZWILCH

Column: mmc3.xlsx-A68DiZPK_ProteoDA_output-Unnamed_1
Genes (1670): AAAS AAR2 AARS1 AARS2 ABCB7 ABCC1 ABCC4 ABCD1 ABCD3 ABCE1 ABCF1 ABCF2 ABHD12 ABHD16A ABL2 ACACA ACAD9 ACAT1 ACBD3 ACLY ACOT8 ACP1 ACSL1 ACSL3 ACSL4 ACTB ACTN4 ACTR3 ADGRL2 ADPGK ADRM1 AFG3L2 AGK AGPAT1 AGPAT3 AGPAT4 AHCTF1 AHCY AHSA1 AIFM1 AIMP1 AIMP2 AIP AK6 AKAP8L ALB ALDH18A1 ALDH1B1 ALDH1L2 ALDH2 ALDH3A2 ALDH7A1 ALDOA ALG1 ALG11 ALG2 ALG3 ALG6 ALG8 AMFR AMOT ANAPC1 ANAPC2 ANAPC5 ANAPC7 ANKDD1A ANKHD1 ANKLE2 ANKRD17 ANKRD28 ANLN ANP32B ANXA2 AP1B1 AP1M1 AP2B1 AP2M1 AP3M1 AP4E1 APCS API5 APMAP APOOL ARAF ARCN1 ARF4 ARF5 ARF6 ARFGEF1 ARFGEF2 ARFGEF3 ARGLU1 ARL1 ARL6IP1 ARL6IP4 ARMC6 ARMC8 ARMC9 ARMCX3 ASCC2 ASCC3 ASNS ASPH ATAD1 ATAD3A ATAD3B ATG9A ATL2 ATL3 ATM ATP13A1 ATP1A1 ATP1A3 ATP1B1 ATP1B3 ATP2A2 ATP2B1 ATP2C1 ATP5F1A ATP5F1B ATP5F1C ATP5F1D ATP5MF ATP5MG ATP5PB ATP5PD ATP5PF ATP5PO ATP6AP2 ATP6V1A ATP6V1H ATP9A ATR ATXN10 ATXN2 ATXN2L AUP1 AURKA AZGP1 B3GALNT2 B3GAT3 B4GAT1 BNIP1 BOLA2 BRAT1 BRI3BP BSG BTAF1 BUB1 BUB3 BZW1 BZW2 C19orf25 C1GALT1 C1QBP C1orf35 C6orf47 CAD CALML5 CALU CAMLG CAND1 CAND2 CANX CAPN1 CAPN2 CAPNS1 CAPZA1 CAPZA2 CAPZB CASP14 CBR1 CBY1 CCDC127 CCDC47 CCDC51 CCNB2 CCNYL1 CCT2 CCT3 CCT4 CCT5 CCT6A CCT7 CCT8 CDC23 CDC42 CDC42BPA CDC45 CDIPT CDK1 CDK2 CDK4 CDK5RAP3 CDKAL1 CDKN2A CDS2 CEPT1 CERS1 CERS2 CERS5 CERS6 CFL1 CHCHD3 CHEK1 CHP1 CHPT1 CIAO1 CIAO2A CIAO2B CIBAR1 CIP2A CISD1 CISD2 CKAP4 CKAP5 CKB CKMT1A CLASP1 CLASP2 CLCC1 CLCN3 CLCN5 CLPTM1 CLPTM1L CLPX CLTC CNBP CNN3 CNNM2 CNNM4 CNOT1 CNOT11 CNP COA3 COG1 COG2 COG3 COG4 COG5 COG6 COG7 COG8 COMT COMTD1 COPA COPB1 COPB2 COPE COPG1 COPG2 COPZ1 COQ5 COQ8A COX14 COX15 COX16 COX20 COX4I1 COX5A COX5B COX6A1 COX6B1 COX6C COX7A2 COX7A2L COXFA4 CPNE3 CPSF1 CPSF2 CPSF3 CPT1A CPVL CRELD1 CRIPT CRKL CSDE1 CSE1L CSNK1E CSNK2B CSRP2 CSTF2 CTDNEP1 CTNND1 CTPS1 CTTN CUL4B CWC25 CYB5A CYB5B CYB5R1 CYB5R3 CYBA CYC1 CYFIP1 CYP20A1 CYP2S1 CYP51A1 DAB2IP DAD1 DARS1 DARS2 DCAF1 DCAF11 DCAF13 DCAF7 DCAKD DCD DCTPP1 DCUN1D5 DDB1 DDOST DDRGK1 DDX1 DDX17 DDX20 DDX21 DDX39A DDX3X DDX41 DDX5 DDX6 DECR2 DEGS1 DEK DENND11 DERL1 DGAT1 DGKE DHCR24 DHCR7 DHPS DHRS13 DHRS7 DHRS7B DHX15 DHX9 DIAPH3 DIPK2A DIS3 DMAP1 DNAAF5 DNAJA1 DNAJA2 DNAJA3 DNAJB11 DNAJB12 DNAJB2 DNAJB6 DNAJC1 DNAJC10 DNAJC11 DNAJC16 DNAJC19 DOCK1 DOCK4 DOCK7 DOLK DPAGT1 DPM1 DPY19L1 DRG1 DSC1 DSG1 DSG2 DSP DUT DYM DYNC1H1 DYNC1I2 DYNC1LI1 DYNC2H1 DYNC2LI1 DYNLL1 EARS2 EBP ECD ECPAS EDC4 EEF1A1 EEF1E1 EEF1G EEF2 EFTUD2 EGLN1 EHD4 EI24 EIF2B1 EIF2B2 EIF2B3 EIF2B4 EIF2B5 EIF3A EIF3B EIF3D EIF3E EIF3F EIF3I EIF4A1 EIF4E EIF4E2 EIF4G1 EIF4G2 EIF4G3 EIF5B ELAVL1 ELMO1 ELMO2 ELMOD2 ELOB ELOC ELOVL1 ELP1 ELP2 ELP3 EMC1 EMC2 EMC3 EMC4 EMC6 EMC7 EMC8 EMD ENDOD1 ENO1 ENPP1 EP300 EPHX1 EPPK1 EPRS1 ERAL1 ERCC6L ERG28 ERGIC1 ERGIC2 ERGIC3 ERLIN2 ESYT1 ESYT2 ETFA EWSR1 EXOC1 EXOC2 EXOC3 EXOC4 EXOC5 EXOC6 EXOC6B EXOC7 EXOC8 EZR FABP5 FADS1 FAF2 FAM114A2 FAM133B FAM162A FAM177A1 FAM20B FANCD2 FANCI FAR1 FARSA FARSB FASN FASTKD1 FASTKD4 FASTKD5 FBL FBXO3 FDFT1 FECH FHIP2B FHL1 FHL2 FIGNL1 FIP1L1 FIRRM FKBP1A FKBP8 FLAD1 FLG2 FLOT2 FN3KRP FOCAD FRG1 FRYL FTSJ1 FUCA2 FUS FXR1 GABARAPL2 GALK1 GALNT1 GANAB GAPDH GAPVD1 GART GATA6 GBF1 GCDH GCN1 GDPD1 GEMIN4 GEMIN5 GET1 GFPT1 GGCX GHDC GIGYF1 GIGYF2 GK GLA GLG1 GLMN GLS GMPS GNAI2 GNAI3 GNAS GNB1 GNB1L GNB2 GNPAT GOLGA5 GOSR1 GOSR2 GPAA1 GPAT3 GPAT4 GPN1 GPN3 GPR180 GPRC5A GPX8 GRB2 GTF2I GTF3C3 GTPBP3 GTSE1 H1-4 H4C1 HACD3 HACL2 HADHA HADHB HAT1 HAUS7 HAX1 HCCS HDAC6 HEATR1 HEATR3 HEATR5A HEATR5B HEATR6 HELLS HERC1 HEXB HINT1 HK1 HK2 HLA-A HLA-B HM13 HMOX1 HMOX2 HNRNPA1 HNRNPA3 HNRNPD HNRNPF HNRNPH1 HNRNPK HNRNPM HNRNPU HOOK2 HPRT1 HRNR HS2ST1 HSD17B10 HSD17B11 HSD17B12 HSD17B4 HSD17B7 HSDL1 HSDL2 HSP90AA1 HSP90AB1 HSP90B1 HSPA2 HSPA4 HSPA4L HSPA5 HSPA6 HSPA8 HSPA9 HSPB1 HSPD1 HSPH1 HTT HYCC1 IARS1 IARS2 IBA57 IDH3A IDH3B IFRD2 IGBP1 IGF2R IKBIP ILF2 ILF3 IMMT INF2 INTS1 INTS12 INTS2 INTS3 INTS4 INTS5 INTS7 INTS8 IP6K1 IPO11 IPO13 IPO4 IPO5 IPO7 IPO8 IPO9 IRAK1 IRS4 ISOC1 ITPR2 JUP KARS1 KCTD12 KDELR1 KDELR2 KDELR3 KDSR KHSRP KIAA2013 KIDINS220 KIF11 KIF14 KIF2A KIF5A KIFC1 KNTC1 KPNA1 KPNA2 KPNA3 KPNA4 KPNA5 KPNB1 KRT1 KRT10 KRT14 KRT16 KRT17 KRT2 KRT5 KRT6A KRT6B KRT80 KRT9 KSR1 LANCL1 LANCL2 LARS1 LBR LCLAT1 LDHA LDHB LEMD2 LEMD3 LETM1 LETMD1 LGALS7 LIMD1 LMAN2 LMBR1 LMF2 LMNA LMNB1 LMNB2 LNPK LPCAT1 LPCAT2 LPCAT3 LPGAT1 LRBA LRPPRC LRRC1 LRRC47 LRRC59 LSG1 LSS LTN1 LUC7L2 LUC7L3 LYPLAL1 MAD2L1 MAGED2 MAGT1 MAIP1 MAN1A2 MAP2K2 MAP4 MAPK1 MAPK3 MAPRE1 MAPRE2 MARCKS MARS1 MAT2A MAVS MAZ MBNL3 MBOAT2 MBOAT7 MCM3 MCM5 MCM6 MCM7 MCMBP MCU MDN1 MED23 MED24 METTL26 MGAT2 MGST1 MGST3 MIA3 MICOS10 MIEF1 MIGA1 MIGA2 MIMS1 MLEC MLST8 MMGT1 MMS19 MMS22L MOGS MON2 MOSPD1 MPC2 MPDU1 MPG MPP2 MRFAP1 MRPL14 MRPL16 MRPL37 MRPS12 MRS2 MSH2 MSH6 MSMO1 MT-ATP8 MT-CO1 MT-CO2 MT-CO3 MT-ND1 MT-ND4 MT-ND5 MTARC1 MTCH1 MTCH2 MTDH MTFP1 MTFR1 MTFR2 MTHFD1 MTHFD1L MTHFR MTMR1 MTOR MTX1 MTX2 MUL1 MYBBP1A MYH9 MZT2B NACA NAP1L1 NAPA NAT14 NBAS NBEAL1 NCAPD2 NCAPD3 NCAPG NCAPG2 NCAPH NCAPH2 NCBP1 NCDN NCKAP1 NCLN NDC1 NDRG3 NDUFA10 NDUFA11 NDUFA12 NDUFA13 NDUFA2 NDUFA3 NDUFA5 NDUFA6 NDUFA7 NDUFA8 NDUFA9 NDUFAF3 NDUFAF4 NDUFB1 NDUFB10 NDUFB11 NDUFB3 NDUFB4 NDUFB5 NDUFB6 NDUFB7 NDUFB8 NDUFB9 NDUFC2 NDUFS1 NDUFS2 NDUFS3 NDUFS4 NDUFS5 NDUFS6 NDUFS8 NDUFV1 NDUFV2 NELFB NELFCD NELFE NEMP1 NF1 NFXL1 NIPBL NIPSNAP1 NKAP NKRF NLRX1 NME1 NME2 NME3 NNT NOC2L NOC4L NOMO1 NONO NOP14 NOP58 NOP9 NOSIP NOTCH2 NPEPPS NR3C1 NRM NSDHL NT5DC2 NTPCR NUBP2 NUDT16L1 NUP107 NUP133 NUP153 NUP155 NUP160 NUP188 NUP205 NUP35 NUP37 NUP43 NUP50 NUP62 NUP85 NUP88 NUP93 NUP98 NXF1 OAT OCIAD1 ODR4 OGFOD3 OLA1 OPA1 ORC3 ORC5 OSBP OSBPL3 OSBPL8 OSBPL9 OSTC OTULINL OXA1L OXSR1 P4HB PABPC1 PALS2 PAM16 PAN2 PAN3 PANK4 PARP1 PBXIP1 PCBP1 PCBP2 PCDH9 PCMT1 PCNA PCYT1A PDCD2 PDCD2L PDCD6 PDF PDHB PDIA3 PDIA6 PDK3 PDLIM5 PDS5A PDXDC1 PEDS1 PELO PEX1 PEX10 PEX16 PEX19 PEX3 PFKL PFKM PFKP PFN1 PGAM5 PGRMC1 PGRMC2 PHB1 PHB2 PHF5A PHF6 PHGDH PHKA1 PI4KA PIGA PIGK PIGS PIGT PIGU PIGW PIK3C3 PIK3R4 PIP4P1 PKM PLA2G12A PLAA PLD3 PLEKHA7 PLK1 PLS3 PM20D2 PMPCB PNMA2 PNO1 POF1B POLD1 POLD3 POLDIP2 POLE POLR2B POLR2H POR PPFIA1 PPIA PPIB PPIL4 PPM1F PPM1G PPP1CA PPP1CB PPP1CC PPP2CA PPP2R1A PPP2R1B PPP2R2A PPP2R5A PPP2R5C PPP2R5D PPP2R5E PPP4R3A PPP4R3B PPP6C PPP6R1 PPP6R2 PPP6R3 PRAF2 PRDX1 PRDX2 PRDX3 PRDX4 PRDX6 PREB PRKAA1 PRKAG1 PRKCSH PRKDC PRMT1 PRMT2IP PRMT3 PRMT9 PRORP PRPF38B PRPF40A PRPF6 PRPF8 PRRC2A PRRC2B PRRC2C PRXL2A PSAP PSEN1 PSMA5 PSMB2 PSMC1 PSMC2 PSMC4 PSMC5 PSMD1 PSMD2 PSMD3 PSMD6 PSMD8 PSME3 PSPC1 PTCD3 PTDSS1 PTDSS2 PTPMT1 PTPN1 PTPN9 PTPRF PTRH2 PUF60 PXMP2 PYCR1 PYCR2 PYCR3 QARS1 QPCTL RAB10 RAB11B RAB14 RAB18 RAB1A RAB1B RAB21 RAB24 RAB29 RAB2A RAB31 RAB32 RAB35 RAB39A RAB3D RAB3GAP1 RAB3GAP2 RAB4A RAB5A RAB5C RAB6A RAB7A RAB8A RAB9A RAB9B RABL3 RABL6 RACK1 RADIL RAE1 RALA RAN RANBP1 RANBP2 RANBP6 RANGAP1 RAP1A RAP1GDS1 RARS1 RARS2 RAVER1 RBBP4 RBBP7 RBM14 RBM22 RBM25 RBM26 RBM33 RBM39 RBM4 RCC1 RCC2 RCN1 RCN2 RDH11 RDH14 REEP4 REEP5 REEP6 RELCH RER1 RETREG3 RETSAT RFC2 RFC3 RFC5 RFT1 RGP1 RGPD5 RHBDD1 RHEB RHOC RHOG RHOT1 RHOT2 RIC1 RIF1 RIMOC1 RINT1 RIPOR3 RMDN3 RMND1 RNF121 RNF126 RNF138 RNF170 RNF185 RNF213 RNF26 RNF5 RNH1 RO60 RP9 RPL10 RPL10A RPL11 RPL13 RPL13A RPL14 RPL18 RPL18A RPL19 RPL22 RPL23 RPL23A RPL24 RPL27 RPL27A RPL28 RPL3 RPL32 RPL38 RPL4 RPL5 RPL6 RPL8 RPL9 RPLP0 RPLP1 RPLP2 RPN1 RPN2 RPP30 RPS10 RPS11 RPS12 RPS13 RPS14 RPS15A RPS16 RPS18 RPS19 RPS2 RPS20 RPS21 RPS23 RPS25 RPS27 RPS27L RPS28 RPS29 RPS3 RPS3A RPS4X RPS5 RPS6 RPS7 RPS8 RPS9 RPSA RPTOR RRAGD RRP1 RRP12 RTCB RTN3 RTN4 RTRAF RTTN RUFY1 RUSF1 RUVBL1 RUVBL2 SAAL1 SACM1L SAMD4A SAMHD1 SAMM50 SAR1A SAR1B SARAF SARM1 SBSN SCAMP3 SCAP SCCPDH SCD SCFD1 SCFD2 SCO1 SCO2 SCRIB SCYL1 SDF4 SDHA SEC11A SEC13 SEC22B SEC23A SEC23B SEC23IP SEC24B SEC24C SEC31A SEC61A1 SEC61A2 SEC61B SEC61G SEC62 SEC63 SEH1L SELENOI SERBP1 SESTD1 SETDB1 SETX SF1 SF3B1 SF3B2 SF3B3 SF3B6 SFPQ SFXN1 SFXN4 SGPL1 SH3PXD2B SHB SHCBP1 SIPA1L3 SIRT1 SIRT2 SKIC2 SKIC3 SKIC8 SKP1 SLC12A2 SLC12A9 SLC16A1 SLC1A3 SLC1A5 SLC25A1 SLC25A10 SLC25A11 SLC25A12 SLC25A13 SLC25A15 SLC25A17 SLC25A22 SLC25A24 SLC25A3 SLC25A4 SLC25A5 SLC25A6 SLC27A2 SLC27A4 SLC29A1 SLC30A5 SLC30A6 SLC30A7 SLC30A9 SLC33A1 SLC35B2 SLC35E1 SLC35F6 SLC37A3 SLC38A1 SLC38A2 SLC39A14 SLC39A7 SLC3A2 SLC5A3 SLC5A6 SLC75A1 SLC7A1 SLC7A5 SLC7A6 SLIRP SMC1A SMC2 SMC4 SMG1 SMG8 SMG9 SMPD4 SMU1 SMYD3 SNAP47 SND1 SNRNP200 SNRNP70 SNRPC SNRPD2 SNRPD3 SNRPF SNTB2 SNW1 SNX14 SNX4 SNX7 SOAT1 SORT1 SPCS1 SPCS2 SPCS3 SPNS1 SPTLC1 SPTLC2 SQLE SREK1IP1 SRM SRP14 SRP19 SRP54 SRP68 SRP72 SRPRA SRPRB SRRM2 SRSF11 SRSF3 SRSF7 SSB SSBP1 SSR1 SSR4 STAG1 STAG2 STARD3NL STAT1 STAT3 STEAP3 STIM1 STIP1 STK11IP STOM STOML2 STRAP STT3A STT3B STX18 STX4 STX5 SUB1 SUMO1 SUN1 SUN2 SUPT5H SURF4 SV2A SYMPK SYNCRIP SYNGR2 TAF2 TAGLN2 TANC2 TANGO6 TARBP1 TARDBP TARS1 TARS2 TBC1D15 TBC1D5 TBC1D8B TBC1D9B TBCD TBL2 TBX1 TCEAL4 TCF25 TCOF1 TCP1 TDRKH TECR TELO2 TES TEX264 TFB2M TFIP11 TFRC TGFBRAP1 TGM3 THADA THEM6 THOC2 THOC3 TIMELESS TIMM21 TIMM23 TIMM29 TIMM44 TIMM50 TIMMDC1 TIPRL TLE1 TLE3 TLE4 TM9SF1 TM9SF2 TM9SF3 TM9SF4 TMCO1 TMED1 TMED10 TMED2 TMED4 TMED7 TMED9 TMEM109 TMEM11 TMEM115 TMEM126A TMEM128 TMEM147 TMEM160 TMEM161A TMEM164 TMEM167A TMEM186 TMEM201 TMEM209 TMEM214 TMEM245 TMEM33 TMEM38B TMEM41A TMEM41B TMEM43 TMEM70 TMEM87A TMEM9 TMPO TMPPE TMT1A TMT1B TMTC3 TMUB1 TMX1 TMX2 TMX3 TMX4 TNPO1 TNPO2 TNPO3 TNRC6B TNRC6C TOMM20 TOMM22 TOMM40 TOMM5 TOMM70 TOP1 TOR1AIP1 TOR1AIP2 TPM3 TPP1 TRAFD1 TRAM1 TRIM14 TRIM28 TRIM33 TRIM4 TRIM59 TRIM65 TRIP12 TRIP13 TRIP6 TRMT10C TSC2 TSEN34 TSLIG3A TSLIG3B TSN TSPO TTC12 TTC27 TTC7B TTI1 TTI2 TTK TTN TTYH3 TUBA1B TUBA1C TUBA4A TUBB TUBB2A TUBB4A TUBB4B TUBB6 TUBB8 TUBG1 TUBGCP2 TUBGCP3 TUBGCP4 TUFM TUT4 TXN TXNDC5 U2AF1 U2AF2 U2SURP UBA1 UBA5 UBAC2 UBAP2L UBE2D3 UBE2G2 UBE2I UBE2J1 UBE2L3 UBE3C UBE4A UBIAD1 UBR3 UBR4 UBXN1 UBXN4 UCK2 UFL1 UFSP2 UGGT1 UGT8 UNC13B UNC45A UQCC3 UQCR10 UQCRC1 UQCRC2 UQCRFS1 UQCRH UQCRQ URB2 USO1 USP10 USP19 USP24 USP33 USP34 USP38 USP5 USP7 USP9X UTP20 UTP6 VAC14 VAPA VAPB VARS1 VAT1 VCP VDAC1 VDAC2 VDAC3 VEZT VKORC1 VKORC1L1 VMA12 VMA22 VPS11 VPS16 VPS18 VPS26A VPS26C VPS33A VPS35 VPS35L VPS41 VPS4A VPS50 VPS51 VPS52 VPS53 VPS8 VTI1B WDR33 WDR41 WDR75 WDR77 WFS1 WTAP XPO1 XPO4 XPO5 XPO6 XPO7 XPOT XRCC5 XRCC6 XRN2 XTBD1 XXYLT1 YBX1 YEATS4 YIF1A YIF1B YIPF3 YIPF5 YIPF6 YKT6 YME1L1 YTHDF2 YWHAB YWHAE YWHAG YWHAH YWHAQ YWHAZ ZC3H14 ZC3H15 ZC3H7B ZC3HAV1 ZC3HAV1L ZCCHC17 ZDHHC17 ZDHHC6 ZFPL1 ZFYVE26 ZMPSTE24 ZNF503 ZNF598 ZNF654 ZNHIT2 ZRANB2 ZW10 ZWILCH
